Source: Rummagene, which extracts columns of genes from supplementary tables. Genes are given as human symbols even where the study used another organism, and not in the table's order.

Genes (92): A2M, ABCB1, ABL1, ABRAXAS1, ACTL6A, ACTL6B, ACVR1B, ACVR2A, ADH1B, AKT1, AKT2, AKT3, ALDH2, ALK, ALOX12B, AMER1, APC, APLNR, AR, ARAF, ARFRP1, ARID1A, ARID1B, ARID2, ARID5B, ASXL1, ATG13, ATG2A, ATG7, ATM, ATR, ATRX, AURKA, AURKB, AXIN1, AXIN2, AXL, B2M, BAK1, BAP1, BARD1, BCL10, BCL2, BCL2L1, BCL2L11, BCL2L2, BCL6, BCOR, BCORL1, BIRC3, BLM, BMPR1A, BRAF, BRCA1, BRCA2, BRD4, BRD7, BRIP1, BTG1, BTG2, BTK, BUB1B, CALR, CARD11, CASP8, CBFB, CBL, CBR3, CCN6, CCND1, CCND2, CCND3, CCNE1, CD274, CD70, CD74, CD79A, CD79B, CDA, CDC42, CDC73, CDH1, CDK12, CDK4, CDK6, CDK8, CDKN1A, CDKN1B, CDKN1C, CDKN2A, CDKN2B, LRMDA
Column: 41392_2024_1857_MOESM1_ESM.docx-1-Gene_list

Genes (92): CDKN2C, CEBPA, CFH, CFHR1, CHD2, CHD4, CHEK1, CHEK2, CIC, CIITA, CREBBP, CRKL, CRLF2, CSF1R, CSF3R, CTCF, CTLA4, CTNNA1, CTNNB1, CUL3, CUL4A, CXCR4, CYLD, CYP17A1, CYP19A1, CYP2C19, CYP2C8, CYP2D6, CYP2E1, DAPK1, DAXX, DDR1, DDR2, DDX3X, DHFR, DICER1, DIS3, DNMT1, DNMT3A, DOT1L, DPYD, DYNC2H1, EED, EGFR, EML4, EMSY, EP300, EPAS1, EPCAM, EPHA2, EPHA3, EPHA5, EPHA7, EPHB1, EPHB4, ERBB2, ERBB3, ERBB4, ERCC1, ERCC2, ERCC3, ERCC4, ERCC5, ERG, ERRFI1, ESR1, ETV1, ETV4, EWSR1, EXT1, EXT2, EZH2, EZR, FANCA, FANCC, FANCD2, FANCE, FANCF, FANCG, FANCI, FANCL, FANCM, FAS, FAT1, FAT2, FAT3, FAT4, FBXW7, FGA, FGF10, FGF12, FGF14
Column: 41392_2024_1857_MOESM1_ESM.docx-1-Gene_list_1

Genes (92): FGF19, FGF23, FGF3, FGF4, FGF6, FGFR1, FGFR2, FGFR3, FGFR4, FH, FLCN, FLT1, FLT3, FLT4, FOXA1, FOXL2, FOXO1, FOXP1, FUBP1, FYN, FZR1, GABRA6, GATA1, GATA2, GATA3, GATA4, GATA6, GEN1, GGH, GLI1, GNA11, GNA13, GNAQ, GNAS, GREM1, GRIN2A, GRM3, GSK3B, GSTM1, GSTP1, GSTT1, H1-2, H2BC5, H3-3A, H3-3B, H3-4, H3-5, H3C1, H3C10, H3C11, H3C12, H3C13, H3C2, H3C3, H3C4, H3C6, H3C8, HDAC1, HDAC2, HGF, HLA-A, HLA-B, HLA-C, HLA-DQB1, HNF1A, HNF1B, HOXB13, HRAS, HSD3B1, HUWE1, ID3, IDH1, IDH2, IFNGR1, IFNGR2, IGF1, IGF1R, IGF2, IGFN1, IKBKE, IKZF1, IL6R, IL6ST, IL7R, INHBA, INPP4B, INSR, IRF2, IRF4, IRS1, IRS2, JAK1
Column: 41392_2024_1857_MOESM1_ESM.docx-1-Gene_list_2

Genes (92): JAK2, JAK3, JUN, KDM5A, KDM5C, KDM6A, KDR, KEAP1, KEL, KIT, KLF4, KLHL6, KMT2C, KRAS, LATS1, LATS2, LIG3, LMO1, LRP1B, LTK, LYN, MAF, MAP2K1, MAP2K2, MAP2K4, MAP3K1, MAP3K13, MAPK1, MAPK3, MAX, MCL1, MDM2, MDM4, MED12, MEF2B, MEN1, MERTK, MET, MITF, MKNK1, MLH1, MPL, MRE11, MSH2, MSH3, MSH6, MST1R, MTAP, MTHFR, MTOR, MUC16, MUTYH, MYB, MYC, MYCL, MYCN, MYD88, NAT1, NBN, NCOR1, NF1, NF2, NFE2L1, NFE2L2, NFKBIA, NKX2-1, NKX3-1, NOTCH1, NOTCH2, NOTCH3, NOTCH4, NPM1, NQO1, NRAS, NRG1, NSD1, NSD2, NSD3, NT5C2, NTHL1, NTRK1, NTRK2, NTRK3, NUP93, NUTM1, P2RY8, PAK1, PAK3, PAK5, PALB2, PARP1, PARP2
Column: 41392_2024_1857_MOESM1_ESM.docx-1-Gene_list_3

Genes (92): PARP3, PAX5, PAX8, PBRM1, PDCD1, PDCD1LG2, PDE4D, PDGFRA, PDGFRB, PDK1, PGR, PHOX2B, PIGR, PIK3C2B, PIK3C2G, PIK3C3, PIK3CA, PIK3CB, PIK3CG, PIK3R1, PIK3R2, PIM1, PLCG2, PLK1, PMS1, PMS2, POLD1, POLE, POLR2A, PPARG, PPP2R1A, PRDM1, PREX2, PRKAR1A, PRKCI, PRKDC, PRKN, PRSS1, PTCH1, PTEN, PTK2, PTPN11, PTPRB, PTPRD, PTPRO, QKI, RAC1, RAC2, RAD17, RAD21, RAD50, RAD51, RAD51B, RAD51C, RAD51D, RAD52, RAD54L, RAF1, RARA, RB1, RBM10, RECQL4, REL, RELA, RET, RHEB, RHOA, RICTOR, RNF43, ROS1, RPS6KA3, RPTOR, RRM1, RSPO2, RUNX1, RXRA, SBDS, SDC4, SDHA, SDHAF2, SDHB, SDHC, SDHD, SERPINB3, SERPINB4, SETD2, SF3B1, SGK1, SH2D1A, SLC34A2, SLCO1B1, SLX4
Column: 41392_2024_1857_MOESM1_ESM.docx-1-Gene_list_4

Genes (91): SMAD2, SMAD3, SMAD4, SMARCA1, SMARCA2, SMARCA4, SMARCB1, SMARCC1, SMARCC2, SMARCD1, SMARCE1, SMO, SNCAIP, SOCS1, SOD2, SOS1, SOX10, SOX17, SOX2, SOX9, SPEN, SPOP, SPTA1, SRC, SRSF2, STAG2, STAT1, STAT2, STAT3, STAT4, STAT5A, STAT5B, STAT6, STING1, STK11, SUFU, SUZ12, SYK, TBX3, TCF7L2, TEK, TENT5C, TERT, TET1, TET2, TFG, TGFBR1, TGFBR2, THADA, TIPARP, TMEM127, TMPRSS2, TNFAIP3, TNFRSF11A, TNFRSF14, TNFSF11, TOP1, TOP2A, TP53, TP63, TPMT, TRAF7, TSC1, TSC2, TSHR, TYMS, TYRO3, U2AF1, UGT1A1, UMPS, VEGFA, VEGFB, VHL, VTCN1, WAS, WNT10A, WNT10B, WNT7B, WRN, WT1, XBP1, XIAP, XPA, XPC, XPO1, XRCC1, XRCC2, YAP1, YES1, ZNF217, ZNF703
Column: 41392_2024_1857_MOESM1_ESM.docx-1-Gene_list_5

Genes (50): ABCF1, ADM, ADORA2A, AKT1, ANGPT2, ARG1, ATM, AXL, BCL2, BIRC5, BLK, BLM, BRCA1, BRCA2, BRIP1, BTLA, C1QA, C1QB, CCL13, CCL18, CCL2, CCL20, CCL21, CCL22, CCL4, CCL5, CCL7, CCND1, CCR2, CCR4, CCR5, CD14, CD163, CD19, CD1C, CD2, CD209, CD244, CD247, CD27, CD274, CD276, CD28, CD38, CD3D, CD3E, CD3G, CD4, CD40, CD40LG
Column: 41392_2024_1857_MOESM1_ESM.docx-2-Gene_List

Genes (50): CD44, CD47, CD48, CD6, CD68, CD69, CD70, CD74, CD79A, CD79B, CD80, CD84, CD86, CD8A, CD8B, CDKN2A, CEACAM3, CMKLR1, CPA3, CSF1R, CSF2, CSF2RB, CSF3R, CTAG1B, CTLA4, CTSS, CTSW, CX3CL1, CX3CR1, CXCL1, CXCL10, CXCL11, CXCL12, CXCL13, CXCL5, CXCL8, CXCL9, CXCR2, CXCR3, CXCR4, CXCR6, CYBB, DLL4, EGFR, EIF2AK2, ENTPD1, EOMES, FAS, FASLG, FCAR
Column: 41392_2024_1857_MOESM1_ESM.docx-2-Gene_List_1

Genes (50): FCGR1A, FCGR2B, FCRL2, FGF13, FOXP3, FPR1, FUT4, G6PD, GBP1, GNLY, GUSB, GZMA, GZMB, GZMH, GZMK, HAVCR2, HDC, HERC6, HIF1A, HLA-DMA, HLA-DMB, HLA-DOA, HLA-DOB, HLA-DPA1, HLA-DQA2, HLA-DRA, HSD11B1, ICAM1, ICOS, ICOSLG, IDO1, IFI27, IFI35, IFI6, IFIH1, IFIT1, IFIT2, IFIT3, IFITM1, IFITM2, IFNG, IL10, IL10RA, IL12RB2, IL15, IL17A, IL18, IL1A, IL1B, IL2
Column: 41392_2024_1857_MOESM1_ESM.docx-2-Gene_List_2

Genes (50): IL21R, IL2RA, IL2RB, IL2RG, IL4, IL6, IL7R, IRF1, IRF4, IRF9, ISG15, ITGA1, ITGAE, ITGAL, ITGAM, ITGAX, ITGB2, KIR2DL3, KIR3DL1, KIR3DL2, KLRB1, KLRD1, KLRK1, LAG3, LCK, LILRB2, LY9, LYZ, MAGEA1, MAGEA12, MAGEA4, MAGEC2, MELK, MKI67, MLANA, MLH1, MMP9, MRC1, MS4A1, MS4A2, MS4A4A, MSH2, MSH6, MTOR, MX1, MYC, NBN, NCAM1, NCR1, NECTIN2
Column: 41392_2024_1857_MOESM1_ESM.docx-2-Gene_List_3

Genes (50): NFKBIA, NKG7, NOS2, NT5E, OAS1, OAS2, OAS3, PDCD1, PDCD1LG2, PDGFA, PDGFB, PECAM1, PIK3CA, PIK3CD, PMS2, PNOC, POLR2A, PRF1, PSMB10, PSMB9, PTEN, PTGER4, PTGS2, PTPN11, PTPRC, PVR, RAD51, RB1, RORC, RUNX3, S100A12, S100A8, S100A9, SDHA, SELL, SH2D1A, SIGLEC5, SLAMF7, SNAI1, SPIB, STAT1, STAT3, STAT4, TAP1, TBP, TBX21, TCL1A, TDO2, TFRC, TGFB1
Column: 41392_2024_1857_MOESM1_ESM.docx-2-Gene_List_4

Genes (39): CXCL2, FCGR3B, GZMM, HLA-DQA1, HLA-DRB1, HLA-E, OAZ1, PF4, PRR5, STK11IP, TBC1D10B, TIE1, TIGIT, TLR3, TLR7, TLR8, TLR9, TNF, TNFRSF14, TNFRSF17, TNFRSF18, TNFRSF1A, TNFRSF1B, TNFRSF4, TNFRSF9, TNFSF10, TNFSF13B, TNFSF18, TNFSF4, TNFSF9, TPSAB1, TRAT1, TWIST1, UBB, VCAM1, VEGFA, VTCN1, ZAP70, ZEB1
Column: 41392_2024_1857_MOESM1_ESM.docx-2-Gene_List_5

Genes (71): BLK, CCL13, CCL19, CCL21, CCR7, CD163, CD19, CD209, CD244, CD274, CD3D, CD3E, CD3G, CD6, CD68, CD84, CD8A, CD8B, CEACAM3, CPA3, CSF3R, CTSW, CXCL10, CXCL12, CXCL13, CXCL9, CXCR5, EOMES, FCAR, FCRL2, FOXP3, FPR1, GNLY, GZMA, GZMB, GZMH, HDC, HLA-DRA, HSD11B1, IDO1, IFNG, IL21R, IRF4, KIR3DL1, KIR3DL2, KIR3DL3, KLRB1, KLRD1, KLRK1, LAG3, LAMP3, MS4A1, MS4A2, MS4A4A, NCR1, NKG7, PNOC, PRF1, PTGER4, PTPRC, RORC, S100A12, SELL, SH2D1A, SIGLEC5, SPIB, STAT1, TBX21, TCL1A, TNFRSF17, TRAT1
Column: 41392_2024_1857_MOESM1_ESM.docx-3-Marker_Genes

Genes (60): BTLA, CCL2, CCL20, CCL21, CCL4, CCL5, CCR5, CD2, CD244, CD247, CD27, CD274, CD28, CD3D, CD3E, CD3G, CD40, CD40LG, CD48, CD70, CTLA4, CX3CL1, CXCL10, CXCL11, CXCL13, CXCL16, CXCL9, CXCR3, FOXP3, HAVCR2, ICOS, ICOSLG, IL10, IL15, IL1A, IL1B, IL2, IL4, KLRK1, LAG3, LGALS1, PDCD1, PDCD1LG2, SLAMF7, TAP1, TGFB1, TGFB3, TIGIT, TLR3, TLR7, TLR8, TLR9, TNF, TNFRSF14, TNFRSF18, TNFRSF4, TNFRSF9, TNFSF18, TNFSF4, TNFSF9
Column: 41392_2024_1857_MOESM1_ESM.docx-3-Marker_Genes_1

Genes (55): ARG1, BIRC5, BTLA, CCL2, CCL20, CCL21, CCL22, CCL4, CCL5, CCL7, CCR4, CD27, CD274, CD28, CD40, CD40LG, CD70, CTLA4, CX3CL1, CXCL1, CXCL10, CXCL11, CXCL12, CXCL13, CXCL2, CXCL5, CXCL8, CXCL9, CXCR2, CXCR3, CXCR4, GZMB, HAVCR2, ICAM1, ICOS, ICOSLG, IDO1, IFNG, IL10, ITGB2, LAG3, MAGEA4, NOS2, PDCD1, PDCD1LG2, PRF1, STAT1, TAP1, TGFB1, TNFRSF4, TNFRSF9, TNFSF4, TNFSF9, VEGFA, VTCN1
Column: 41392_2024_1857_MOESM1_ESM.docx-3-Marker_Genes_2

Paper: PMC11156675
